Paper: PMC10734529
Source: Rummagene, which extracts columns of genes from supplementary tables. Genes are given as human symbols even where the study used another organism, and not in the table's order.

Column: msystems.00844-23-s0002.xlsx-S7-Unnamed_1
Caption: msystems.00844-23-s0002.xlsxTables S1 to S13  Click here for additional data file
Genes (206): A1CF, ABHD14A, ABHD2, ACKR4, AMIGO1, ANGPT1, ANGPT2, ANGPTL2, ANGPTL5, ANPEP, AOC1, AQP3, ASB16, ASCL3, ASPN, B3GNT3, BCORL1, BDKRB1, BDKRB2, BMP5, BORCS6, BSN, C22orf39, C8G, CA7, CABP4, CAMK1G, CAPN5, CASZ1, CAV2, CCDC85C, CCN1, CCSAP, CD36, CDH11, CDH2, CFAP97D1, CHADL, CHRDL1, CLIC5, CMTR1, COL14A1, COL3A1, CPT1A, CPZ, CRACD, CRLF2, CXCL12, CXCR4, CYP3A5, DIPK2A, DSG2, EDNRB, EGR1, ELAPOR2, EMB, ENPP2, ENPP6, EPHX4, EPYC, FAM110C, FAM180B, FAM234A, FBLN1, FGF12, FGF19, FN1, FRMD4B, FST, GALNT10, GCNT3, GDA, GFI1, GFRA3, GJB2, GNAZ, GOLM1, GPATCH2L, GPR142, GPR183, GREM2, GTPBP2, H6PD, HDHD5, HELZ2, HMGA2, HOXD3, HSD3B1, HSPA2, HSPB9, IER5L, IL17REL, IMP3, IMPG1, IRF9, ISLR2, ITGA6, JCHAIN, KAZN, KCTD12, KHK, KIF3C, KIT, KLB, LAMB3, LETMD1, LHFPL1, LPL, LRRC3B, LRRC43, LSM11, LZTS3, MAP3K15, MARCKS, MDFIC, MEOX2, METTL27, MFAP2, MGAT4D, MICU2, MIDEAS, MIOX, MMP1, MMP2, MYO7B, MYRF, NCAM1, NEURL1B, NFASC, NICN1, NINJ2, NKAIN4, NPB, NRARP, NRG1, NTF3, OASL, OGFOD3, OGFR, OGN, OLFML1, OTOP2, P3H2, PAPSS2, PCSK1, PDK4, PIGBOS1, PIPOX, PKIA, PLA2G2E, PLD1, PLEKHN1, PLXDC2, POSTN, POU6F1, PPM1H, PRLH, PTPRJ, RAB11FIP5, RAP1GAP, RASGEF1C, RIPK4, RLN3, SDC2, SFT2D3, SLC16A6, SLC26A4, SLC27A6, SLC2A9, SLC3A1, SLC5A9, SLC60A2, SLC7A4, SLITRK3, SOWAHA, SOWAHC, SPSB4, ST3GAL1, STING1, SUPT7L, SYNGR1, SYT7, SYTL5, TBCC, TDRP, TENT5C, TGFBI, THBS1, TIMM10, TMEM132B, TMEM170B, TMIGD1, TNC, TNFRSF11B, TNFRSF19, TNIK, TPH1, TRADD, TWIST2, UBE2E1, VEGFC, WFDC2, WIF1, XDH, XPNPEP2, ZNF367

Column: msystems.00844-23-s0002.xlsx-S12-Unnamed_1
Caption: msystems.00844-23-s0002.xlsxTables S1 to S13  Click here for additional data file
Genes (69): ADRA2C, AKR1D1, B3GAT2, CALB1, CAVIN4, CBLN1, CCSAP, CDH20, CEMIP, CERS6, CHAC1, CHRM5, CLCA1, CREB3L3, CXCL13, DDIT4, DNAH10, FJX1, GLCCI1, GPR37, GYS2, HABP2, IL4I1, KCNB2, KHDRBS2, LPAR3, LPIN1, LYZ, MMRN1, MOGAT2, NPFFR1, NPY5R, NRXN1, ODF1, PDK4, PDZRN4, PLA2G2E, PLA2G5, PLD5, PLIN1, RBP4, REC114, RGCC, RGS1, RGS11, RHNO1, RNF224, S100A12, SCD, SGK2, SLC26A3, SLITRK3, SOWAHA, SRPX2, TACR1, TBX1, TGM4, TMEM38B, TMIGD1, TNNC2, TOR3A, TRIM36, TRPA1, TUBA1C, VAT1L, VPREB3, VWA2, ZBTB32, ZNF469
